Paper: PMC7238949
Gene lists read by software from the paper's tables and supplementary files (Rummagene). Names were converted to human gene symbols, whatever the organism studied; row order is not kept.

Column: fbioe-08-00328.nxml--Protein_ID
Caption: yellow. By the network analysis, we found that S100A8 directly interact with 10 proteins (**Table 1**)  Proteins associated with S100A8 in the networkMMP9RETNCTSSS100A9NCF2MPOALBBECN1TP53GRB2
Genes (10): ALB, BECN1, CTSS, GRB2, MMP9, MPO, NCF2, RETN, S100A9, TP53

Column: Table_1.xlsx-Biogrid-Unnamed_0
Caption: S100A8 interacts with 74 proteins (**Supplementary File S1**)  Click here for additional data file
Genes (70): ALB, APP, ASB3, ATXN3, BAG3, BECN1, BRF1, CCNYL1, CDC34, CDK2, CDKN1A, CFTR, CHD3, CHD4, CHGB, COPS5, CYLD, DLD, DMWD, DPH6, EFHD1, ESR1, GDF9, GRB2, HDAC2, HEXIM1, IFT54, IGSF21, KRAS, KRT17, LRIF1, LRRK1, MCM2, MCM5, MOB1A, MPO, MYC, NCF2, NF2, NUAK1, PAXIP1, PDCD11, POT1, PPIA, PPM1B, PPP2R2A, PRMT1, PTEN, RNF5, S100A8, S100A9, SHC1, SIRT6, SIRT7, SLX1B, SMTNL2, TBC1D22B, TERF1, TERF2, TFAP4, TP53, TRIM25, TUBA1A, TUBB, TUBGCP3, UBASH3B, UNC119, USF2, VIRMA, ZNF598

Column: Table_1.xlsx-S100A8_interactors_network-Unnamed_0
Caption: S100A8 interacts with 74 proteins (**Supplementary File S1**)  Click here for additional data file
Genes (46): ALB, APP, ATXN3, BAG3, BECN1, BRF1, CCNYL1, CDK2, CDKN1A, CHD3, CHD4, CHGB, COPS5, CYLD, ESR1, GRB2, HDAC2, HEXIM1, KRT17, LRRK1, MCM2, MOB1A, MYC, NCF2, NF2, PAXIP1, POT1, PPIA, PPM1B, PPP2R2A, PRMT1, PTEN, RNF5, S100A8, S100A9, SHC1, SIRT6, SIRT7, SLX1B, SMTNL2, TERF1, TP53, TRIM25, TUBB, TUBGCP3, USF2

Column: Table_1.xlsx-S100A8_interactors_network-Unnamed_1
Caption: S100A8 interacts with 74 proteins (**Supplementary File S1**)  Click here for additional data file
Genes (42): ALB, APP, BECN1, CDK2, CDKN1A, CFTR, CHD3, CHD4, COPS5, CYLD, DPH6, ESR1, GRB2, HDAC2, HEXIM1, KRAS, KRT17, LRRK1, MCM2, MCM5, MPO, NCF2, NF2, NUAK1, PPM1B, PPP2R2A, PRMT1, PTEN, S100A8, SHC1, SIRT6, SIRT7, SLX1B, TERF1, TERF2, TFAP4, TP53, TRIM25, TUBB, TUBGCP3, UBASH3B, USF2

Column: Table_1.xlsx-Biomarkers-Unnamed_6
Caption: S100A8 interacts with 74 proteins (**Supplementary File S1**)  Click here for additional data file
Genes (13): APCDD1, EIF4E2, FGF7, FN1, ICAM1, MORC4, PDGFRA, RAB32, RGS10, S100A8, SIAE, SLC1A1, SLC35D2

Column: Table_1.xlsx-Biomarkers_Network-Unnamed_0
Caption: S100A8 interacts with 74 proteins (**Supplementary File S1**)  Click here for additional data file
Genes (38): ADIPOQ, BSG, CCL2, CD44, CFD, CPNE3, CTNNA1, CTSS, CTTN, DPP4, EGFR, ERBB2, EZR, FGF7, FGFR2, FLT1, FN1, HAS2, HSP90AA1, ICAM1, IGF1R, IL13, IL18, L1CAM, LEP, LRP1, MME, MMP9, MORC4, PIGF, RBP4, RETN, S100A8, SNAI1, TWIST1, VEGFA, VIM, WASF2

Column: Table_1.xlsx-Biomarkers_Network-Unnamed_1
Caption: S100A8 interacts with 74 proteins (**Supplementary File S1**)  Click here for additional data file
Genes (36): ADIPOQ, BSG, CCL2, CD44, CDC37, CFD, CTNNA1, CTSS, CTTN, CX3CL1, DPP4, EGFR, ERBB2, EZR, FGF7, FGFR2, FLT1, FN1, HAS2, HSP90AA1, IBSP, ICAM1, IGF1R, IL13, IL18, LEP, LRP1, MMP2, MMP9, PDGFRA, RBP4, RETN, S100A8, SLC35D2, SNAI1, TWIST1

Column: Table_1.xlsx-Sheet2-CTNNA1
Caption: S100A8 interacts with 74 proteins (**Supplementary File S1**)  Click here for additional data file
Genes (13): EGFR, ESR1, GDF9, HAS2, ICAM1, LEP, MYC, PDGFRA, RBP4, RETN, S100A8, S100A9, VEGFA

Column: Table_1.xlsx-Sheet2-MMP9
Caption: S100A8 interacts with 74 proteins (**Supplementary File S1**)  Click here for additional data file
Genes (9): ALB, BECN1, CTSS, GRB2, MPO, NCF2, RETN, S100A9, TP53

Column: Table_1.xlsx-Sheet2-Unnamed_4
Caption: S100A8 interacts with 74 proteins (**Supplementary File S1**)  Click here for additional data file
Genes (14): CTNNA1, EGFR, ESR1, GDF9, HAS2, ICAM1, LEP, MYC, PDGFRA, RBP4, RETN, S100A8, S100A9, VEGFA
